Paper: PMC12864877
Source: Rummagene, which extracts columns of genes from supplementary tables. Genes are given as human symbols even where the study used another organism, and not in the table's order.

Column: 44318_2025_663_MOESM6_ESM.xlsx-Sheet1-Unnamed_0
Genes (18): ARID1B, ARID4B, ATL2, AVEN, BICD2, BRAF, COA5, CRK, EXTL2, FCHO2, HOMER1, MDM4, MEF2C, RMND5A, THOC2, TRAF3, WDR5, ZC3H14
